Paper: PMC12790718
Gene lists read by software from the paper's tables and supplementary files (Rummagene). Names were converted to human gene symbols, whatever the organism studied; row order is not kept.

Column: mmc1.pdf-2-Antibody_Name; mmc2.pdf-8-Antibody_Name
Genes (5): CHGA, CYP11B1, CYP11B2, NR5A1, SULT2A1
